Paper: PMC10028295 (part 1 of 2)
Source: Rummagene, which extracts columns of genes from supplementary tables. Genes are given as human symbols even where the study used another organism, and not in the table's order.

Column: Table_2.xlsx-ILC1_c1-Supplementary_Table2_Differentially_expressed_genes_across_the_14_ILC_clusters
Caption: ILC1_c2 subset also specifically expressed genes encoding JUND and FOSB ( Figure 3B ; **Supplementary Table 2**)  Click here for additional data file
Genes (193): ABI3, ABLIM1, ACTB, ACTG1, ACTN1, ADD3, ARHGAP15, ARHGAP25, ARHGAP30, ARHGDIB, ARID5B, ARL4C, ARPC5, ATP6V0E1, B2M, BAG3, BCL11B, BIN1, BIN2, BTN3A2, BUB3, CACYBP, CAMK4, CAPN2, CAPZB, CASP1, CCL4L2, CCL5, CCR7, CCT3, CD2, CD27, CD28, CD3D, CD3E, CD3G, CD4, CD48, CD6, CD8A, CDC25B, CDC42SE2, CH25H, CHMP7, CISH, CLEC2D, CMTM7, CNBP, CNN2, CNTRL, COMMD6, CORO1A, COTL1, COX7A2, CRIP1, CST7, CTSC, CXCR3, CYFIP2, DENND2D, DGKA, DOK2, EDEM1, EIF3H, ERP29, ESYT1, FABP5, FCMR, FTL, FYB1, GALM, GBP1, GIMAP4, GIMAP7, GPR171, GRAP2, GSTK1, GTF3A, GZMA, GZMM, H2AZ1, H4C3, HCLS1, HCST, HLA-DPA1, HLA-DPB1, HLA-E, HMGB2, HNRNPF, HNRNPLL, HSP90AA1, HSPA8, ID3, IFITM1, IKZF3, IL16, INPP4B, ISCU, ISG20, ITGB2, ITM2A, KLRC4, LAG3, LAPTM5, LBH, LCK, LDHB, LDLRAP1, LEF1, LEPROTL1, LGALS1, LIMD2, LITAF, LPAR6, LY9, MAL, MDH1, MSL3, MT-ND6, MYL12A, NCOR2, NELL2, NIN, NKG7, NLRC5, NOSIP, NUCB2, NUDC, OASL, OAZ1, ORMDL1, PAG1, PFDN5, PIK3IP1, PKM, PPP1CC, PPP1R2, PSMB8, PSMB9, PSME1, PTPN6, PTPRC, PTTG1, RAC2, RASA3, RASGRP1, RCAN3, RGS10, RHOB, RHOH, RIPOR2, RPL13A, RPL21, RPS14, RPS25, RPS3, RTKN2, S1PR1, SAMHD1, SAP18, SARAF, SASH3, SELL, SELPLG, SERINC5, SH2D1A, SH3BGRL3, SHISA5, SIRPG, SKAP1, SOD1, SRP14, SRRT, ST6GAL1, STK38, STMN1, SYNE2, TBC1D10C, TC2N, THEMIS, TIGIT, TMEM154, TMSB10, TNFRSF1B, TNFSF8, TOB1, TRAF3IP3, TRAT1, TUBA4A, TXNIP, UCP2, WDR1, ZAP70

Column: Table_2.xlsx-ILC1_c1-Unnamed_8
Caption: ILC1_c2 subset also specifically expressed genes encoding JUND and FOSB ( Figure 3B ; **Supplementary Table 2**)  Click here for additional data file
Genes (7): CCL4L2, CCL5, CCR7, CD27, CXCR3, TNFRSF1B, TNFSF8

Column: Table_2.xlsx-ILC1_c2-gene
Caption: ILC1_c2 subset also specifically expressed genes encoding JUND and FOSB ( Figure 3B ; **Supplementary Table 2**)  Click here for additional data file
Genes (177): AAK1, ACTB, ACTN4, ADK, AREG, ARID1A, ARL5B, ATAD3C, BRD8, C2CD2L, CALM1, CAP1, CAPNS1, CAV2, CCNI, CD7, CD81, CDC42SE2, CELF2, CENPB, CFAP251, CFL1, CFLAR, CMIP, CXCR4, DDX51, DOCK7, DUSP1, DYNLL2, EEF1A1, EIF1, EIF4B, EREG, ESCO2, ETS1, FKBP5, FOSB, FOXN3, FYN, GNLY, GOLGA8B, GRHL1, GSN, H1-10, H3-3A, HLA-A, HLA-B, HLA-C, HLA-E, HLA-F, HNRNPA1, HNRNPD, HNRNPH1, ICOSLG, IFITM2, IFITM3, IKZF1, IL2RG, IL7R, IRF1, ITGAX, JUN, JUND, KLF2, KLF6, KLRB1, KLRD1, LRRC75A, MACROH2A1, MAP3K12, MAVS, MOB1A, MPV17L, MT-ATP6, MT-ATP8, MT-CO2, MT-CO3, MT-CYB, MT-ND1, MT-ND2, MT-ND3, MT-ND4, MT-ND5, NCAM1, NFATC2IP, NFKBIA, NUDT3, PABPC1, PCSK7, PFN1, PLEKHD1, POLR2J3, PPIA, PPP1CB, PTK2B, PTMA, RACK1, RBMS1, RBPJ, RFLNB, RPL10A, RPL11, RPL13, RPL14, RPL15, RPL19, RPL23, RPL23A, RPL26, RPL27, RPL27A, RPL3, RPL30, RPL31, RPL32, RPL34, RPL35, RPL35A, RPL37, RPL37A, RPL38, RPL39, RPL4, RPL41, RPL5, RPL7, RPLP1, RPLP2, RPS10, RPS11, RPS12, RPS13, RPS14, RPS15, RPS15A, RPS16, RPS18, RPS19, RPS2, RPS20, RPS21, RPS23, RPS24, RPS25, RPS27A, RPS28, RPS29, RPS3, RPS4X, RPS5, RPS6, RPS6KA3, RPS8, RPS9, SEMA3A, SMAP2, SNRNP70, TCF7, THAP5, TMA7, TMIGD2, TMSB4X, TPT1, TRIM56, TSC22D3, TXK, TXNIP, TYROBP, UBA52, UBALD2, UNC93B1, VAMP2, ZFP36L2, ZKSCAN1, ZNF302, ZNF34, ZNF394

Column: Table_2.xlsx-ILC2_c1-gene
Caption: ILC1_c2 subset also specifically expressed genes encoding JUND and FOSB ( Figure 3B ; **Supplementary Table 2**)  Click here for additional data file
Genes (168): A1BG, A2M, ACP1, ADAM19, ADAR, ADD3, ANAPC5, ANKRD44, ANO6, ANTXR2, ANXA1, ANXA2, ANXA5, ANXA6, APBB1IP, ARF1, ARHGAP15, ARHGEF6, ARL4A, ARPC2, B2M, BIN2, C1orf162, CANX, CAPG, CAPN2, CCR2, CCT3, CD200R1, CD40LG, CD48, CD84, CDC25B, CHDH, CISH, CNBP, CNN2, CRBN, CYFIP2, DDOST, DDX1, DPP4, EEIG1, EIF3A, EIF3D, EIF3L, EMP3, ERN1, ESYT1, FAM107B, FCRL3, FDFT1, FLT3LG, FRY, FSTL4, FTL, GATA3, GDPD5, GIMAP4, GIMAP7, GLIPR2, GLRX, GMPR2, GPR183, GRAP2, GSTK1, GTF3A, HERC1, HINT1, HPGD, IFIT3, IL10RA, IL17RB, IL2RA, IL32, IL6R, INPP4B, ITK, KIAA0040, KIF3A, KLF12, KLRB1, KLRG1, LDHA, LDHB, LEF1, LPAR6, LY6E, MAF, MBNL2, MBOAT2, MIF, MRFAP1L1, MSRB3, MT-CYB, MT-ND4L, MT-ND5, MT-ND6, MYC, MYL12A, MYL12B, NHSL2, NLRC5, NME2, PAG1, PDCD4, PDLIM5, PHTF2, PLEC, PLP2, PMPCB, PSMB8, PSME1, PTGER2, RACK1, RASA3, RCBTB2, RCSD1, RIPOR2, RNF20, RPA2, RPL13A, RPL18, RPL3, RPL5, RPL8, RPLP0, RPN1, RPN2, RPS3, S100A10, S100A4, S100A6, S1PR1, SAMHD1, SCART1, SCFD1, SELL, SELPLG, SERINC5, SETX, SLAMF1, SLFN5, SORL1, SOS1, SPTBN1, SSR2, ST6GAL1, STT3A, SYTL1, TESPA1, TIMP1, TLE4, TMBIM1, TMED2, TMEM59, TNFAIP8, TNFRSF19, TNFSF10, TRABD2A, TRAF3IP3, TRAT1, TRIB2, TRIM21, TRIM27, TSPAN2, TXNIP, VCL

Column: Table_2.xlsx-ILC2_c1-KEGG_CYTOKINE_CYTOKINE_RECEPTOR_INTERACTION
Caption: ILC1_c2 subset also specifically expressed genes encoding JUND and FOSB ( Figure 3B ; **Supplementary Table 2**)  Click here for additional data file
Genes (8): CCR2, CD40LG, IL10RA, IL17RB, IL2RA, IL6R, TNFRSF19, TNFSF10

Column: Table_2.xlsx-ILC2_c2-gene
Caption: ILC1_c2 subset also specifically expressed genes encoding JUND and FOSB ( Figure 3B ; **Supplementary Table 2**)  Click here for additional data file
Genes (186): ABCA1, ADAM19, ANAPC13, ANP32E, ANXA1, ANXA5, APOBEC3C, ARF1, ARHGAP15, ARHGDIB, ARL6IP5, ARLN, ARPC5, ATP6V0E1, ATP6V1G1, B2M, BIN2, BIRC3, C1orf162, C6orf62, CALM2, CAPN2, CCR2, CD164, CD200R1, CD40LG, CD52, CD69, CD84, CDC42SE2, CFL1, CNBP, CNN2, CNOT7, COPE, COPG1, CORO1A, COX7A2, CRBN, DAD1, DAZAP2, DDX5, DSTN, DUSP1, EGR1, EID1, ELMO2, EMP3, ERGIC2, ESYT1, FAM32A, FBXL5, FCMR, FCRL3, FERMT3, FERRY3, FKBP2, FOS, FSTL4, GATA3, GHITM, GIMAP2, GIMAP4, GIMAP6, GIMAP7, GLIPR2, GLRX, GLUL, GMFB, GMFG, GMPR2, GPR183, GRAP2, GTF3A, HCLS1, HNRNPH1, HPGD, IL16, IL17RB, IL2, INPP5K, ISCA2, KARS1, KIF3A, KLF12, KLF6, KLRG1, LAPTM5, LCK, LCP1, LDHB, LIMD2, LPAR6, LRPAP1, LTB, MAT2B, MBOAT2, MFNG, MRFAP1L1, MRPL42, MRPS18B, MSRB3, MT-CYB, MT-ND4L, MT-ND5, MT-ND6, MYL12A, NECAP2, NFKBIA, NHSL2, NOSIP, OCIAD2, ORMDL1, PAN3, PDCD4, PFDN5, PIP4K2A, PLPP5, POLR2G, PPP1CA, PPP1CB, PPP1R15A, PPP1R7, PPT1, PSMA4, PSMB4, PSMB9, PSMC2, PSMD10, PSMD4, PTGER2, PTP4A1, RCBTB2, RGS1, RNF2, RPN2, RSL1D1, S100A4, S1PR1, S1PR2, SAMSN1, SASH3, SEC11C, SELL, SELPLG, SERINC5, SESN1, SLAMF1, SLC35A4, SLC40A1, SOAT1, SPCS3, SRP68, SRSF3, SRSF5, SRSF6, SSR1, STING1, STK17B, STT3A, TESPA1, TIMMDC1, TMED10, TMED2, TMEM209, TMEM258, TNFAIP8, TNFRSF19, TNFSF10, TOB1, TRA2A, TRADD, TRAF3IP3, TRAM1, TRAT1, TRIB2, TSC22D3, TSPYL1, TXNIP, UBA3, UBASH3A, UBQLN1, UFM1, VTA1, WDR45, ZDHHC2

Column: Table_2.xlsx-ILC2_c2-KEGG_CYTOKINE_CYTOKINE_RECEPTOR_INTERACTION
Caption: ILC1_c2 subset also specifically expressed genes encoding JUND and FOSB ( Figure 3B ; **Supplementary Table 2**)  Click here for additional data file
Genes (7): CCR2, CD40LG, IL17RB, IL2, LTB, TNFRSF19, TNFSF10

Column: Table_2.xlsx-c-Kit_ILC2_c1-gene
Caption: ILC1_c2 subset also specifically expressed genes encoding JUND and FOSB ( Figure 3B ; **Supplementary Table 2**)  Click here for additional data file
Genes (530): A1BG, ACTG1, AKIRIN2, ALAS1, ALDOA, ALKBH7, ALOX5AP, AMPD2, ANAPC11, ANP32B, ANXA1, ANXA2, APH1A, APRT, AQP3, ARF5, ARF6, ARHGDIA, ARHGDIB, ARID5A, ARL4A, ARL6IP4, ARPC1B, ARPC3, ATOX1, ATP1B1, ATP1B3, ATP6V1G1, B2M, BATF, BAX, BBLN, BCAS2, BCL3, BSG, BST2, BTF3, BTG1, BZW1, C12orf57, C19orf53, CACYBP, CALM1, CALM3, CALR, CAPG, CARD16, CCDC107, CCDC85B, CCNI, CCR6, CD37, CD48, CD52, CD55, CD63, CD7, CDC42, CDKN1A, CDKN1B, CEBPD, CHCHD10, CHCHD2, CHMP4B, CKLF, CLEC2B, CLIC1, CLU, CMTM8, CNIH1, COMMD6, COX20, COX4I1, COX5A, COX5B, COX6A1, COX6B1, COX6C, COX7A2, COX7B, COX7C, COX8A, COXFA4, CREM, CRIP1, CSNK2B, CSRNP1, CSTB, CUTA, CXCR6, CYBA, CYCS, CYSTM1, DBI, DCXR, DDIT4, DDT, DDX24, DDX27, DEGS1, DHRS7, DOK2, DRAP1, DUSP6, DYNLL1, DYNLT3, EDF1, EEF1A1, EEF1B2, EEF1D, EEF1G, EEF2, EFHD2, EFNB1, EIF1, EIF1AX, EIF2S2, EIF3E, EIF3F, EIF3K, EIF4A3, EIF5A, ELOB, ELOVL5, EMD, EMP3, ENSA, ENY2, EZR, FAM107B, FAM177A1, FAU, FDX1, FERMT2, FGL2, FIS1, FKBP4, FKBP8, FTH1, FTL, FXYD1, FXYD5, GABARAP, GABARAPL1, GADD45A, GADD45B, GADD45G, GAPDH, GATA3, GLIPR1, GLO1, GLRX, GMFG, GNB2, GNG2, GNG5, GPSM3, GPX4, GUK1, GYPC, H1-2, H1-4, H2AJ, H2AZ1, H2AZ2, H3-3A, H3-3B, H4C3, HCST, HES4, HIGD2A, HINT1, HLA-A, HLA-B, HLA-C, HMGA1, HMGB1, HMGB3, HMGN2, HMOX2, HNRNPA0, HNRNPA1, HNRNPAB, HNRNPDL, HPGD, HSP90AA1, HSP90AB1, HSP90B1, HSPA1A, HSPA5, HSPA8, HSPB1, HSPD1, HSPE1, ICAM3, IFI27L2, IFI6, IFITM1, IFITM2, IFNGR1, IGFLR1, IL10RA, IL17RB, IL2RG, IL32, INSIG1, ISCA1, ISG15, ISG20, ITM2A, JUNB, KLF3, KLF5, KLRB1, KRT10, KRTCAP2, LAPTM4A, LAPTM5, LAYN, LDHA, LEPROTL1, LGALS1, LMO4, LSM7, LSR, LTB, LY6E, LYPD3, MAGOH, MANF, MAP1LC3B, MAP2K3, MARCKSL1, METTL21A, MGAT2, MID1IP1, MIF, MORF4L1, MRPS6, MT2A, MYADM, MYC, MYL12A, MYL12B, MYL6, MZT2A, MZT2B, NBL1, NCR3, NDFIP2, NDUFA1, NDUFA11, NDUFA13, NDUFA3, NDUFA6, NDUFB11, NDUFB2, NDUFB8, NDUFC2, NDUFS5, NDUFV2, NEU1, NFKBIZ, NICOL1, NINJ1, NME2, NOP10, NPM1, NSA2, NTRK1, NUDC, NUTF2, OAZ1, ODC1, OST4, OSTF1, P4HB, PABPC1, PAK2, PARK7, PCBP1, PCBP2, PDCL3, PFDN5, PFN1, PGK1, PHLDA1, PHLDA2, PIM3, PLEKHF1, PLIN2, PLP2, PNRC1, POLR2L, POMP, PPARG, PPDPF, PPIA, PPIB, PRDX1, PRDX2, PRDX6, PRELID1, PRNP, PRR13, PRR7, PSMA2, PSMA7, PSME1, PSME2, PTGER2, PTGES3, PTMA, PTPN1, RABAC1, RAC1, RAC2, RACK1, RALA, RAN, RAP1B, RARA, RBM8A, REL, RELB, RGCC, RHBDD2, RHEB, RHOA, RHOF, RHOG, RNF7, ROMO1, RPL10, RPL10A, RPL11, RPL12, RPL13, RPL13A, RPL14, RPL15, RPL17, RPL18, RPL18A, RPL19, RPL21, RPL22, RPL22L1, RPL23A, RPL24, RPL26, RPL27, RPL28, RPL29, RPL3, RPL30, RPL31, RPL32, RPL34, RPL35, RPL35A, RPL36, RPL36A, RPL36AL, RPL37, RPL37A, RPL38, RPL39, RPL41, RPL5, RPL7, RPL7A, RPL8, RPL9, RPLP0, RPLP1, RPLP2, RPS12, RPS13, RPS14, RPS15, RPS15A, RPS16, RPS17, RPS18, RPS19, RPS2, RPS20, RPS21, RPS23, RPS24, RPS25, RPS26, RPS27, RPS27A, RPS27L, RPS28, RPS29, RPS3, RPS3A, RPS4X, RPS4Y1, RPS5, RPS6, RPS7, RPS8, RPS9, RPSA, RSL24D1, RWDD1, S100A10, S100A11, S100A4, S100A6, SAP18, SARAF, SAT1, SC5D, SCAND1, SEC11C, SEC61B, SEC61G, SEC62, SERP1, SF3B5, SH2D2A, SH3BGRL3, SKP1, SLAMF1, SLC10A3, SLC16A3, SLC25A3, SLC25A5, SLC2A3, SLC3A2, SMDT1, SMIM3, SNRPB, SNRPB2, SNRPD2, SNRPG, SNU13, SNX6, SOCS1, SOCS3, SOD1, SOD2, SPATS2L, SPOCK2, SQSTM1, SRGN, SRP14, SSR2, SSR3, SSR4, ST13, STRAP, SUB1, SUMO2, SYAP1, SYNGR2, SYPL1, TAGLN2, TBCA, TEX30, TGFB1, TIMP1, TKT, TMA7, TMEM167A, TMEM258, TMEM50A, TMSB10, TMSB4X, TNFRSF18, TNFRSF1B, TNFRSF4, TNFRSF9, TOMM20, TOMM22, TOMM5, TOMM7, TPI1, TPM3, TPM4, TPT1, TRAF4, TRAPPC5, TRMT112, TSEN54, TSPO, TSTD1, TUBA1A, TUBA1B, TUBA1C, TUBA4A, TUBB2A, TUBB4B, TXN, TYMP, UBA52, UBB, UBC, UBE2B, UBE2D2, UBE2V1, UBL5, UCP2, UFC1, UQCR10, UQCR11, UQCRB, UQCRFS1, UQCRH, UQCRQ, UXT, VDAC1, VDAC2, VIM, VPS37B, VSIR, WDR83OS, XCL1, YBX1, YWHAB, YWHAH, YWHAZ, ZC3H12A, ZFP36, ZFP36L2

Column: Table_2.xlsx-c-Kit_ILC2_c1-KEGG_CYTOKINE_CYTOKINE_RECEPTOR_INTERACTION
Caption: ILC1_c2 subset also specifically expressed genes encoding JUND and FOSB ( Figure 3B ; **Supplementary Table 2**)  Click here for additional data file
Genes (13): CCR6, CXCR6, IFNGR1, IL10RA, IL17RB, IL2RG, LTB, TGFB1, TNFRSF18, TNFRSF1B, TNFRSF4, TNFRSF9, XCL1

Column: Table_2.xlsx-c-Kit_ILC2_c2-gene
Caption: ILC1_c2 subset also specifically expressed genes encoding JUND and FOSB ( Figure 3B ; **Supplementary Table 2**)  Click here for additional data file
Genes (296): ABCC1, ABCG1, ABHD5, ADGRE5, AFF4, AGO2, AHR, AKAP13, AKIRIN2, ALAS1, ALG13, ANKHD1, ANKRD12, ANKRD28, ANKRD36, ANTXR2, AQP3, ARGLU1, ARHGAP5, ARHGEF7, ARID1B, ARID4B, ASB3, ATP11B, ATP1A4, ATP1B1, ATP1B3, ATXN7, B4GALT1, BACH2, BATF, BCAR3, BCL11B, BHLHE40, BLTP1, BORCS5, BRAF, BTBD9, BTG1, C12orf57, CALCRL, CCDC144A, CCNL1, CCPG1, CCR4, CDC14A, CDK17, CDKN1B, CHD1, CHD2, CHDH, CLK1, CMTM8, CNOT6L, CPD, CRY1, CTH, CYP51A1, CYTH1, DAPK1, DDIT4, DDX21, DDX24, DDX39B, DDX3Y, DENND4A, DGKH, DMD, DUSP4, DUSP6, DYNC1H1, ECE1, EDEM3, EEF2K, EEIG1, EFNB1, EGLN3, EHMT1, EIF2AK3, ELL2, ELOVL5, EML4, EPC1, ERN1, ERO1B, EZR, FAAH2, FAM107B, FAM133B, FAS, FBXL22, FBXO11, FGL2, FLT3LG, FNBP1, FNDC3B, FSTL4, FUS, GAB2, GABARAPL1, GADD45B, GADD45G, GALC, GATA3, GDPD5, GOLGB1, GPAT3, GRK5, H2BC15, H3-3B, HERC1, HERC5, HIF1A, HMGCS1, HNRNPA2B1, HNRNPU, HOOK3, HPGD, HSP90B1, HSPA5, HSPD1, HSPH1, IDI1, IDS, IFNGR1, IFRD1, IL10RA, IL17RB, INPP1, INSIG1, IRAG2, IRF1, IRS2, ITGA2, ITGA4, ITGAV, ITK, IVNS1ABP, JARID2, JUN, KDM1A, KDM5B, KIT, KLC1, KLF5, KLF6, KLHL6, KMT2E, LDLR, LRRFIP1, LRRFIP2, LRRN1, MAST4, MBNL1, MBNL2, MBOAT2, MCL1, MT-CO1, MT-CO2, MT-CO3, MT-ND4L, MYH9, MYRF, NBPF14, NCOA3, NDEL1, NDFIP2, NDUFV2, NEK1, NFAT5, NFKB1, NFKBIZ, NKTR, NOCT, NPEPPS, NPIPB5, NR3C1, NR4A3, NSF, NTRK1, NUCLEOLIN, NUFIP2, NUP58, OXSR1, P2RY1, PABPC4, PAK2, PARP8, PBX4, PCBP1, PCNX1, PDE4D, PDLIM5, PELI1, PGAP1, PHLDA1, PHTF1, PIK3CB, PIK3R1, PLAGL1, PLIN2, PLK3, POR, PPARG, PPP1R10, PRKAR2A, PRKX, PRPF38B, PRRC2C, PTGER4, PTGS2, PTPN1, PTPRC, RAD50, RALGAPA1, RANBP2, RAPGEF2, RBM25, RBM34, RBM39, REL, RGCC, RHOH, RIC1, RIN3, RIOK3, RNF149, RNF168, RNF19A, RORA, RRBP1, RSRP1, RTN4, RUNX1, SAT1, SC5D, SEC61B, SF1, SFPQ, SFXN1, SIAH2, SIK3, SKI, SLAMF1, SLC19A2, SLC25A3, SLC2A3, SLC38A2, SLC39A10, SLC7A5, SMAP1, SMC4, SMCHD1, SPAG9, SPCS2, SQSTM1, SRSF11, STAM, STARD4, STAT3, STAT4, STK17B, STK24, STK4, SYNE2, SYNJ2, SYTL3, TAB3, TAMALIN, TCERG1, TGFBR3, TLE4, TNFAIP3, TNFRSF9, TNRC6B, TSPYL2, TXNRD1, UBE2D3, USP15, USP46, USP47, USP9Y, VCP, VCPIP1, VIM, WARS2, YWHAE, ZBTB16, ZC3HAV1, ZEB2, ZFC3H1, ZFP36, ZFP36L2, ZNF10, ZNF331, ZNF394

Column: Table_2.xlsx-c-Kit_ILC2_c2-KEGG_CYTOKINE_CYTOKINE_RECEPTOR_INTERACTION
Caption: ILC1_c2 subset also specifically expressed genes encoding JUND and FOSB ( Figure 3B ; **Supplementary Table 2**)  Click here for additional data file
Genes (7): CCR4, FAS, IFNGR1, IL10RA, IL17RB, KIT, TNFRSF9

Column: Table_2.xlsx-ILC3_c1-gene
Caption: ILC1_c2 subset also specifically expressed genes encoding JUND and FOSB ( Figure 3B ; **Supplementary Table 2**)  Click here for additional data file
Genes (265): ABCA1, ABCA5, ABHD15, ADAM10, AFAP1L1, AFF3, AHR, ALDOC, ANKRD10, AREG, ARHGAP10, ARHGEF12, ARHGEF7, ARL5B, ATF3, ATM, ATP10A, ATP1A1, ATP8B4, B3GALT5, B3GNT7, BAZ2B, BCL2A1, BHLHE40, BIRC6, BLVRA, BRD1, BRD8, BTG2, CA2, CASP3, CAT, CBL, CBX5, CD164, CD2AP, CD44, CD69, CD81, CD83, CD96, CERK, CHD7, CHD9, CHKA, COL4A3, COL4A4, CPNE7, CSDE1, CSF2, CTNNB1, CTR9, CTSH, CXCL2, CXCL8, CXCR4, DCAF11, DDX17, DDX3X, DDX3Y, DLL1, DMTF1, DOCK10, DOCK5, DST, EGR2, EIF4G2, ELAPOR1, ELK3, ELOVL6, ENO1, ENPP1, ENTPD1, F13A1, F2R, FES, FOS, FOSB, FOSL2, FURIN, FYCO1, GBP4, GBP5, GDE1, GOLGA8A, GOLGA8B, GRAMD1B, GSN, GYG1, HDAC9, HDLBP, HECTD1, HELZ, HERPUD1, HIPK1, HIPK2, HLA-DQB1, HNRNPH2, HSD17B4, HUWE1, ICAM1, ICOS, IFI44, IKZF2, IL18R1, IL1R1, IL22, IL23R, IL4I1, IL7R, INPP4A, IRF2BP2, IRF4, ITM2B, ITM2C, ITPR1, IVNS1ABP, JMJD1C, JMY, JUND, KDM4C, KIT, KLF11, KLF4, KLHL5, KMT2C, KRT86, LDLRAD4, LIF, LPXN, LST1, LTA4H, MACF1, MACROH2A1, MAFF, MAN1A1, MAN2A2, MAP2K6, MAP3K7, MAP3K8, MATN2, MCL1, MDFIC, MGAT4A, MGAT5, MPRIP, MPV17L, MPZL3, MVB12B, MYCBP2, MYO5A, MYO9A, NCOA7, NCR2, NEO1, NFE2L2, NFIL3, NFKBIA, NFKBID, NOL4L, NOTCH2, NR4A1, NR4A2, NR4A3, NRIP1, NRP1, PAPSS1, PATJ, PCDH9, PCNX2, PDE4B, PDZD2, PECAM1, PFKFB3, PGM2L1, PHACTR2, PIK3CD, PLCG2, PLPP1, PLXDC2, PLXNC1, PNP, PPP1R15B, PPP1R9A, PPP2CA, PRKAR1A, PRKDC, PRMT9, PRNP, PRR5, PTGER4, PTGS2, PTPN13, PTPN22, PUM2, RAB37, RANBP2, RBL2, RBM5, RBPJ, RCAN1, RGS1, RIPK2, RNF139, RNF144B, RNF152, RORC, RPA1, RPS6KA3, RUNX2, SATB1, SBNO1, SCRN1, SETX, SGK1, SKAP2, SKIL, SLA, SLC1A4, SLC41A1, SLC4A10, SNRK, SORCS1, SPRY1, SPTLC2, SSH1, STAC, STAT1, SVIL, TAGAP, TASL, TBC1D31, TBL1XR1, TCF7, TGM2, TGOLN2, TIAM1, TIPARP, TLE1, TLN1, TMED8, TNFAIP3, TNFRSF25, TNFSF11, TNFSF13B, TNS3, TP53INP1, TSC22D1, TSPAN3, TTN, TUG1, TYK2, UTRN, VPS13C, VWA5A, YPEL5, ZBTB1, ZFAND5, ZFP36, ZFP36L1, ZFYVE9, ZMIZ1, ZNF217, ZNF302, ZNF331

Column: Table_2.xlsx-ILC3_c1-KEGG_CYTOKINE_CYTOKINE_RECEPTOR_INTERACTION
Caption: ILC1_c2 subset also specifically expressed genes encoding JUND and FOSB ( Figure 3B ; **Supplementary Table 2**)  Click here for additional data file
Genes (14): CSF2, CXCL2, CXCL8, CXCR4, IL18R1, IL1R1, IL22, IL23R, IL7R, KIT, LIF, TNFRSF25, TNFSF11, TNFSF13B

Column: Table_2.xlsx-ILC3_c2-gene
Caption: ILC1_c2 subset also specifically expressed genes encoding JUND and FOSB ( Figure 3B ; **Supplementary Table 2**)  Click here for additional data file
Genes (105): ABHD3, AHSA1, ANKRD28, ANKRD37, AREG, BAG3, BRD2, BTG2, CACYBP, CCNH, CD55, CD83, CDKN1A, CHORDC1, CLK1, CSF1, CSRNP1, CXCL2, CXCR4, DDX3X, DDX5, DEDD2, DENND4A, DOCK5, DUSP1, DUSP10, DUSP2, EIF1, EIF4A2, EIF4A3, EIF5, ELL2, FKBP5, FOSL2, GABPB1, GADD45B, GLA, GLUL, GPBP1, HECA, HSP90AA1, HSP90AB1, HSPA1A, HSPA1B, HSPA6, HSPA8, HSPD1, HSPE1, HSPH1, ICAM1, ID3, IDI1, IER5, IFNGR1, IFRD1, IL17RB, IVNS1ABP, KLF10, LDLR, LDLRAD3, MXD1, NEU1, NFKBIA, NFKBID, NFKBIZ, NR4A1, PELI1, PLEKHG2, PLIN2, PMAIP1, PPP1R15A, PRDM1, PTGER4, PTGS2, PTP4A1, RASD1, RASGEF1B, RGCC, RGS1, RGS16, RGS2, RHOH, RSRP1, RUNX2, SAMSN1, SAT1, SEMA4A, SERPINE1, SERPINH1, SLAMF1, SLC2A3, SLC38A2, SMARCA2, SRSF7, TCP1, TNFAIP3, TOB1, TSC22D3, TSPYL2, TUBB4B, ZBTB16, ZC3H12A, ZC3HAV1, ZFAND2A, ZFAND5
